Paper: PMC4716307
Source: Rummagene, which extracts columns of genes from supplementary tables. Genes are given as human symbols even where the study used another organism, and not in the table's order.

Column: cdd201593x1.xls-Supplemental_Table_1-Unnamed_1
Caption: Click here for additional data file
Genes (11): BOLA1, CARS1, DNTT, GTF3C3, LYPLA1, MAN2A2, PSMD6, SAGE1, SRRM1, TFIP11, TUBGCP3
